Paper: PMC8261504 (part 58 of 183)
Source: Rummagene, which extracts columns of genes from supplementary tables. Genes are given as human symbols even where the study used another organism, and not in the table's order.

Column: ADVS-8-2101458-s013.xlsx-S_Table_8_3_GSE21032-Unnamed_134
Caption: Supporting Table 8.3  Click here for additional data file
Genes (675): ABCC6, ACADL, ACOT13, ACSL3, ACTN1, ACTR1A, ACVR1, ADAM28, ADCK2, ADCY1, ADD1, ADGRG2, AFG2B, AGPS, AHR, AIFM1, AKR1A1, AKR7A3, AKT2, ALDH1A3, ALDH2, ALDH3A2, ALDOC, ALK, AMOTL1, ANGPTL3, ANKEF1, ANP32A, ANXA1, ANXA2, APBB2, APOA5, APOBEC3B, APOE, AQP3, ARL2, ASCC1, ASPDH, ATF1, ATL3, ATN1, ATP2B4, ATP5F1A, AURKB, AXIN2, B4GALT1, BANP, BATF3, BBIP1, BBS10, BCAM, BCL2L1, BCL7A, BCL7B, BFSP2, BIRC3, BKGD, BLMH, BLTP2, BMP7, BRD3OS, BRF1, BRI3BP, C1QA, C20orf96, C2orf68, C3AR1, CA2, CALML4, CAMK2A, CAMK2N1, CAPRIN2, CASK, CASP1, CASP3, CASP9, CBLB, CCDC134, CCDC28A, CCL2, CCL21, CCND2, CCNG1, CCNG2, CCT7, CD177, CD320, CD40LG, CD44, CD59, CDCA5, CDCA7L, CDH6, CDHR2, CDKN3, CENPF, CENPK, CEP135, CEP55, CERS2, CFAP46, CFLAR, CFTR, CGGBP1, CGREF1, CHI3L1, CHRNA5, CHSY1, CHURC1, CILP2, CIMAP1B, CIP2A, CIT, CITED2, CLOCK, CLPTM1, CLTA, CMTM6, CNDP2, CNIH1, CNKSR3, CNN1, CNOT6, CNTN2, COL4A6, COPS5, CORT, COX11, COX18, COX6A2, CP, CREB5, CRTAP, CTAGE9, CTNNA1, CTNNB1, CTPS1, CTSB, CUL4B, CX3CL1, CXCL3, CXCL5, CXXC5, CYB5R1, CYBRD1, CYP1A1, CYP2D6, DAD1, DBF4, DBT, DCUN1D3, DEK, DENND2B, DHRS12, DHX37, DIDO1, DLX3, DNAAF10, DNAJB9, DOK3, DPPA4, DSE, DTX3L, DUOXA2, DUSP10, DUSP4, DUT, DYNC1H1, DYSF, E2F3, EBF3, EBNA1BP2, ECM1, EEF1B2, EEF1D, EFHD2, EGF, EGR1, EIF3I, EIF3J, ELOVL2, EMID1, EMP2, ENO3, EP300, ETAA1, EXPH5, EZH2, F11R, F13A1, FAM171A1, FAM81A, FAM90A9, FANCL, FAXC, FDX1, FERMT3, FGF18, FGF7, FGFBP2, FGFR2, FHIP1A, FHL1, FRMD5, FXN, FXYD2, FXYD3, FYN, FZR1, GAB2, GABRA3, GAPDH, GATA3, GATAD2B, GFER, GGH, GINS3, GIT2, GJB3, GLRX, GLUD1, GNAI3, GNG3, GNGT2, GNL3, GOLGA4, GOLGA8A, GOLGA8B, GP5, GPC6, GPI, GPM6A, GPR18, GPR180, GPS1, GPSM2, GRB7, GRIA3, GRIK3, GRM8, GRP, GSTA3, GSTM3, GSTP1, GSTT4, GTF3A, GTPBP2, GTPBP6, GZMK, H2BC5, HACL2, HDAC2, HELLS, HINT3, HLA-DPA1, HLF, HMGCS1, HNF4A, HNRNPDL, HNRNPL, HSD17B11, HSD17B4, HSPH1, HTR1A, IARS1, ICOSLG, ID3, IDE, IDH3A, IER2, IFIT5, IFNG, IFT57, IGDCC3, IGF2R, IGFBP3, IGSF6, IKZF1, IL11, IL1RAP, IL1RN, IL33, ILF3, IMMT, IMPDH1, INPP5E, IRF2, IRF4, IRF7, ISLR, ITFG2, ITGAV, JUN, KCNA10, KDM1A, KDM5A, KIF18B, KIF23, KIF3B, KLC1, KLC4, KLF2, KLF4, KLF9, KLHL21, KLHL23, LAMB3, LARP1, LARP6, LDHAL6B, LILRA1, LIMCH1, LLGL2, LMAN1, LMX1B, LPCAT1, LPIN1, LRATD2, LRFN3, LRIG3, LRRC15, LRRC37B, LRRC41, LRRC8E, LXN, LYPD2, LYPLA1, LYZL6, M6PR, MACIR, MAP1B, MAPKAPK3, MAPRE2, MCCC1, MCM2, MCM4, MCUB, ME1, METTL26, MFAP2, MFSD2A, MGST1, MIER2, MKKS, MMADHC, MORN2, MOS, MPHOSPH6, MRC2, MRPS12, MSTN, MT-CO1, MT1X, MTUS1, MUC5B, MXRA8, MYC, MYCL, MYRF, N4BP2L2, NAE1, NAP1L1, NAP1L2, NAP1L5, NBPF14, NCAM1, NCAPD2, NCDN, NCOR2, NDRG1, NDUFA10, NDUFB4, NDUFS2, NDUFS4, NDUFS6, NEDD4, NEDD8, NELFA, NELL2, NFKBIA, NFKBIB, NFYB, NFYC, NHERF1, NID2, NIF3L1, NME4, NMNAT2, NNT, NPL, NPM1, NPNT, NR1D1, NR4A3, NRDE2, NSMAF, NTRK2, NTRK3, NUP133, NUP50, NUP93, ODC1, OLIG1, OPN3, OR1D4, OR3A1, OR7C2, P2RY13, P3H2, PAPOLA, PAPSS2, PARD6B, PARN, PARP11, PCMTD2, PCNA, PCTP, PCYOX1, PDE6G, PDE8A, PDHB, PDLIM1, PDXK, PDZK1IP1, PENK, PFKFB2, PFKFB3, PFKP, PGAM2, PHB1, PHF6, PI16, PIK3CA, PIK3CB, PIK3CD, PIK3R5, PKM, PLA2G4F, PLAT, PLCB3, PLD6, PLEKHA5, PLEKHH1, PLTP, PLXNA1, PMP2, PNP, PNPLA8, POLD2, POP4, POPDC3, PPIA, PPIC, PPIE, PPP2R2C, PRDM2, PREX1, PRKCA, PRKCE, PRKCQ, PRL, PRSS35, PRTN3, PSAT1, PSG11, PSMB3, PSMB8, PSMC1, PSMC2, PSMC6, PSMD12, PSMD6, PSME1, PTGER4, PTGS1, PTTG1, PXN, PZP, QPRT, RABGAP1, RABGAP1L, RACK1, RAD1, RAE1, RALYL, RAP1B, RASA3, RBM47, RBPJ, RBPMS, RCN1, RCN3, REG3A, REM2, REV3L, REXO2, RFC5, RHEB, RHOA, RHOH, RILPL2, RIT2, RNASEH2A, RNF128, RNF25, RNF34, RPAP3, RPL18A, RPL5, RPN1, RPP14, RPS26, RPS27, RPS27A, RRAS2, RTN2, RXFP1, S100A11, S100A14, SARAF, SASH1, SCARF1, SCG3, SDC1, SDC2, SDC4, SEC24C, SEC61A1, SEC63, SEMA3B, SERF2, SERPINA3, SERPINE2, SESN3, SETMAR, SEZ6, SGCE, SH3BP5, SHCBP1, SHISA2, SHQ1, SIDT1, SIKE1, SKAP1, SLAMF1, SLAMF8, SLC16A1, SLC16A3, SLC17A7, SLC1A6, SLC25A14, SLC28A1, SLC29A1, SLC2A3, SLC30A10, SLC35A3, SLC38A10, SLC39A1, SLC39A10, SLC39A14, SLC39A8, SLC7A1, SLFN13, SLIT3, SLPI, SMC2, SMCHD1, SMIM14, SMN1, SNAI1, SNRPE, SNTB1, SNX7, SOCS5, SOD2, SOX9, SPAG4, SPIC, SPIN1, SPINT2, SPRY2, SPTBN5, SRD5A1, SRGAP3, SRGN, SRP68, SSBP1, SSX1, SSX2, SSX2IP, ST8SIA2, STIP1, STK17B, STK4, STMN1, STOML1, STS, SULT1A1, SUSD3, SYNE3, TACO1, TAF1, TAF9, TANC1, TANGO6, TBL1X, TBPL1, TBXT, TCF12, TCP1, TEAD4, TGFB2, THBS2, TJP2, TKT, TLCD3A, TLE3, TLE4, TM9SF1, TMCO1, TMED4, TMEM158, TMEM176A, TMEM268, TMEM41B, TMEM54, TMPO, TMT1B, TNFRSF4, TNIK, TOMM40, TOX4, TPP2, TPSB2, TRIM59, TRPV6, TSHZ1, TSNAXIP1, TTC8, TTN, TUFT1, TXN, UBE2C, UBE2G2, UBIAD1, UCP2, UGDH, UMPS, UNC119, USP34, USP9X, VDAC1, VEGFA, WARS2, WIPF2, WLS, WSB2, WWC2, WWP2, XPC, YDJC, YES1, YME1L1, YWHAB, YWHAG, ZBTB38, ZCCHC3, ZNF165, ZNF185, ZNF227, ZNF324B, ZNF432, ZNF787, ZNF821, ZWILCH

Column: ADVS-8-2101458-s013.xlsx-S_Table_8_3_GSE21032-Unnamed_135
Caption: Supporting Table 8.3  Click here for additional data file
Genes (677): AACS, AADACL4, AASDHPPT, ABHD18, ABHD4, ACBD3, ACOT12, ACRV1, ACTR2, ADAMTS4, ADCY7, ADD3, ADGRG1, ADGRG3, ADGRG5, ADISSP, AGO1, AHCYL2, AIM2, AKAP10, AKAP6, ALAS1, ALDH18A1, ALDH2, ALDH6A1, ALOX15B, ALPP, ANAPC11, ANGPT2, ANKRD10, ANKRD34A, AP3M1, APH1A, APLP2, APOOL, AQP3, AQR, ARC, ARHGAP10, ARHGAP35, ARHGEF17, ARL5B, ASAH2, ASPH, ASXL1, ASXL2, ATP2C2, ATP5F1D, ATP5MC3, ATP5MK, ATP6V0A2, ATP6V1A, AURKA, AXL, B4GALT1, B4GALT3, BACH1, BATF, BATF3, BAZ1A, BCS1L, BHLHE40, BID, BLMH, BOP1, BRD2, BRD8, BRIP1, BTRC, BUB3, C12orf75, C14orf132, C1orf54, C4orf33, CABLES1, CAMK2A, CAMK2B, CAMSAP1, CARD19, CARD9, CBX8, CCDC38, CCDC59, CCDC68, CCDC93, CCKBR, CCL20, CCL4, CCL5, CCN1, CCN2, CCNB2, CCND3, CCNH, CCT4, CD24, CD40, CD40LG, CD44, CD52, CDC20, CDC37, CDC42EP2, CDC5L, CDC6, CDC7, CDCA4, CDK2, CDKN2C, CDV3, CDX2, CDY2B, CEMIP2, CENPN, CEP41, CEP55, CHAF1A, CHCHD6, CHGB, CHRDL1, CHST2, CITED1, CITED2, CKMT2, CLCN6, CLDN14, CLIC4, CMPK2, CNN3, COA1, COL11A1, COL4A5, COL5A1, COL6A1, COX11, CP, CPLX1, CPT2, CRADD, CREB5, CRIM1, CRIPTO, CROT, CSF2RB, CSNK1E, CTAG2, CTAGE9, CTBP2, CTNNA1, CTNND2, CTSD, CTSE, CTTN, CUL3, CWH43, CX3CR1, CXCL8, CXCR4, CYTH1, DAP, DBF4B, DBR1, DCAF10, DDA1, DDIT3, DEAF1, DECR1, DEDD, DEGS1, DELE1, DENND5A, DHRS9, DIXDC1, DLGAP5, DNAJA2, DNAJB4, DNAJC27, DNAJC7, DNM1, DOCK6, DPP4, DSG4, DUSP11, DUSP5, DUSP9, E2F1, ECEL1, EDF1, EFHC2, EFNB2, EIF2AK2, EIF2AK3, ELAVL2, ELMO1, ELMOD1, EMILIN1, ENAH, ENOX2, ENTPD1, EPHA6, EPPK1, EPS15, ERCC5, ERCC6L, ETF1, ETFB, ETS2, ETV4, EVA1C, EVL, F2RL1, FABP1, FAF1, FAM107B, FAM120AOS, FAM131A, FAS, FASTK, FBLN2, FBXO39, FCGR1A, FCHO1, FCMR, FCN1, FEZ1, FGF11, FGF19, FGFBP3, FILIP1L, FKBP14, FKBP1A, FLNB, FN1, FNDC3A, FNDC3B, FNDC8, FOS, FOXK2, FSCN1, FSTL1, FYB1, FZD3, FZD8, G6PD, GAB1, GABPB2, GABRA4, GAD1, GALC, GALNT3, GATA3, GCNT2, GCSH, GDPD5, GGTA1, GLG1, GLRA1, GLRX2, GLRX3, GLYAT, GMFG, GNG2, GNG4, GNRH1, GORASP1, GOSR2, GPA33, GPATCH4, GPR171, GPRASP1, GPRC5A, GPSM3, GPT2, GSK3B, GSTA4, GSTT1, GSTT2, GTF3C1, GUCY1A1, GUCY1B1, GYPB, H1-5, H2AC6, H2BC21, HAAO, HABP4, HAS2, HBD, HCRT, HDHD2, HEXB, HNF4G, HOMER3, HOXC4, HPCA, HPN, HRH1, HS3ST1, HSH2D, HSPA2, HSPA4, HTR1B, IBSP, ICAM3, ID2, IDH3A, IFI16, IFI6, IFT56, IGFALS, IGLL1, IL17RB, IL6, IL6ST, INPP5E, IQGAP3, IRAK3, IRF1, IRS1, ITGB1, ITGB1BP1, ITGB3, ITPR2, ITPR3, JAK1, JCAD, JRKL, JUNB, KALRN, KATNBL1, KBTBD2, KCNA5, KCNB1, KCNE3, KCNG3, KCNJ2, KCNJ3, KCNN3, KDM6A, KHSRP, KLF4, KLF6, KRT6A, LALBA, LAMC3, LETM1, LIPT1, LMNB2, LNPEP, LRRC15, LRRC8B, LRRN1, LRRN3, LSM2, LUC7L3, LYAR, MAFB, MAFF, MAGEC1, MAL, MAP1A, MAPKAP1, MAPKAPK2, MATR3, MBLAC2, MBNL1, MCM2, MCM3, MCM5, MCUB, MDC1, MDK, MDM2, MED27, MID1IP1, MIF, MITF, MLLT1, MPEG1, MPPED2, MREG, MRPL19, MSC, MSH6, MT1X, MTMR11, MTPN, MVD, MXI1, MYBL1, MYC, MYH11, MYLK, MYO1C, MYRFL, NAMPT, NCAPG2, NCOA3, NDRG2, NDUFB1, NDUFB9, NDUFS2, NDUFS3, NEBL, NEDD9, NELFB, NELL2, NES, NFE2L1, NFKB2, NKTR, NLRP1, NMI, NMT1, NPAS3, NPS, NPY, NPY1R, NRP1, NSDHL, NSMCE2, NUP205, NUP58, ODF1, OGA, OLA1, OLFM3, OLFML2B, OR1D5, OR4D5, OR7A5, OSBP, OXSR1, P3H3, PACSIN2, PANX3, PAPOLB, PAQR8, PARP12, PCK2, PCLAF, PCM1, PCSK6, PDLIM1, PDS5B, PEBP1, PECR, PEG3, PEX19, PFN1, PGAM1, PGD, PGRMC1, PHF2, PHF5A, PHLDA2, PIK3CB, PINK1, PISD, PKM, PLA2G4A, PLAT, PLCB4, PLP1, PLP2, PLXNA2, PNO1, PNOC, POLA2, POLE, POLR2H, POLR3G, POMT1, POSTN, PPFIBP2, PPIL3, PPP1R14A, PPP1R14C, PPP2CB, PRKCB, PRKCD, PRKCH, PROSER1, PSIP1, PSMA7, PSMB5, PSMC2, PSMC3, PSMD13, PSME2, PTAFR, PTGER1, PTPN13, PTPRD, PTPRF, PTPRO, PTTG1, PTX3, PUM1, PURA, PYGL, RAB3A, RAB3IP, RAB5A, RAB7A, RAB8B, RABGEF1, RAD54B, RALB, RANBP9, RAP1A, RASEF, RASSF9, RB1, RBBP6, RBCK1, RBM28, RBM7, RBMS3, RDH10, RDX, RFC3, RFC4, RFX2, RGS22, RLIM, RND1, RNF111, ROCK2, RP2, RPIA, RPL18A, RPL22, RPL23, RPL32, RPN2, RPS27, RPS27A, RPS28, RPS9, S100A8, S100A9, SAE1, SALL1, SAMD12, SAMD4B, SCARB1, SCARB2, SDCBP, SDHB, SDHC, SEC14L5, SEC23B, SEC61B, SELENOK, SERPINB8, SHC1, SHMT1, SIRPA, SLC12A7, SLC13A3, SLC16A2, SLC22A12, SLC22A25, SLC24A3, SLC25A15, SLC25A17, SLC25A51, SLC25A6, SLC2A10, SLC35B1, SLC38A5, SLC6A11, SLC75A1, SNAP25, SNAPIN, SNRPF, SNX10, SNX27, SPAG5, SPATA13, SPOCD1, SPOCK1, SPOPL, SPR, SPRR1B, SPSB2, SPTLC2, SQOR, SRCAP, SRSF1, SRSF2, SST, ST6GALNAC5, ST7, ST8SIA3, STAMBPL1, STMN1, STMN3, STOML2, STUB1, STX3, SYAP1, SYT1, TAAR8, TAF10, TCEAL9, TCF7L2, TCP1, TEAD1, TESC, TFAP2C, TFB2M, TFEB, THBS4, TICRR, TINF2, TIPARP, TK1, TMEM106A, TMEM143, TMEM158, TMEM64, TMEM70, TMPO, TMSB10, TMSB4X, TNFAIP2, TNFSF13B, TOMM22, TOMM5, TOR1A, TOR3A, TPM2, TPP1, TPR, TRAF1, TRAF4, TRIM17, TRIP12, TRIP6, TRMT10B, TROAP, TSR1, TUBA4A, TUG1, TXNL1, TYK2, TYMS, UBE2C, UBE2D1, UBIAD1, UBR4, UCHL5, UCP3, UGP2, UQCR11, USH1G, USP4, VAX2, VCAN, VGLL1, VPS45, VSTM2L, WDR43, WDR49, WTIP, XPOT, ZBP1, ZBTB24, ZFTRAF1, ZNF235, ZNF445, ZNF703, ZNF765, ZNFX1, ZSWIM6

Column: ADVS-8-2101458-s013.xlsx-S_Table_8_3_GSE21032-Unnamed_136
Caption: Supporting Table 8.3  Click here for additional data file
Genes (677): AASDHPPT, ABL2, ACADS, ACOXL, ACP3, ACSM3, ADAM17, ADAMDEC1, ADCY7, ADGRG1, ADIPOQ, AEBP2, AEN, AGFG1, AGTPBP1, AKAP13, ALDH1A1, ALDH1A2, ALDH1A3, ALDH4A1, ALK, ALX3, ANGPTL4, ANK3, ANKRA2, ANPEP, APAF1, AQP2, AQP3, AR, ARHGEF18, ARPC1A, ARRB1, ASAH2, ASNS, ATF2, ATF6, ATG2B, ATM, ATP1B1, ATP5F1E, ATP5MC1, ATP9A, ATRX, ATXN1, ATXN2L, AVPR1A, BBLN, BCLAF1, BOC, BORCS7, BRS3, BTBD9, BTG2, BUB3, BUD31, BYSL, BZW2, C4B, C6orf141, C6orf58, C8B, C8orf82, CALM1, CAMK2D, CAP2, CAPN5, CAPS, CASP10, CASP3, CAV1, CAV2, CBFA2T2, CBFB, CBLN1, CBS, CCDC150, CCDC80, CCDC90B, CCL3, CCL3L3, CCL5, CCNA2, CCNB2, CCNB3, CCND2, CCNE1, CCT3, CD151, CD302, CD44, CD47, CD63, CD80, CDC25C, CDC37L1, CDC42, CDC42EP2, CDC50A, CDH5, CDK2AP1, CDK6, CDKN1A, CEP290, CEP55, CGREF1, CHD2, CHPT1, CHRNB4, CISD2, CISH, CKS2, CLASP1, CLDN9, CLIP1, CLNS1A, CLTC, CNRIP1, CNTLN, CNTNAP1, COL18A1, COL3A1, COX5B, COX6A1, COX6C, CPEB4, CPTP, CREM, CRIP2, CSNK1G3, CSNK2A1, CST5, CSTA, CTPS1, CTSL, CXADR, CXCR2, CYCS, CYFIP2, CYP7A1, CYS1, DAPP1, DCTN4, DDX17, DDX46, DEF8, DENND3, DENND4B, DGCR2, DHDDS, DHFR, DIRAS2, DKC1, DMRTB1, DNAJC6, DNAJC9, DNMT3B, DUSP4, DUSP8, DYNC1LI2, DYNC2I2, EBAG9, EDA2R, EFCAB7, EFNA3, EIF1, EIF2B3, EIF4B, ELAVL1, ELMO1, EMC1, EMP2, EXOG, EZH2, FAM178B, FAM204A, FAS, FAU, FBLIM1, FBRSL1, FBXL7, FBXO5, FBXO6, FCGR1A, FEN1, FGF1, FGF8, FGFR3, FHIP1B, FKBP5, FLT3, FOXC1, FOXO3, FRMD4A, FSD1L, FTH1, FTO, FXYD5, FYN, FZD1, GAB1, GABRA1, GALNT11, GALNT12, GCC2, GCH1, GCLM, GCNT3, GDF15, GDF5, GGH, GLRA2, GLRX2, GM2A, GNA13, GNAI1, GNAQ, GNG5, GNL1, GNRH2, GOSR1, GOSR2, GP1BA, GP2, GPC4, GPD1, GPR34, GPSM3, GRB2, GRN, GSN, GSTM2, GSTO1, GUK1, H1-0, H1-10, H2AC11, H2BC3, H4C2, HADH, HBEGF, HCFC1R1, HDAC2, HDHD2, HELLS, HINT3, HIP1, HLA-DPB1, HLA-DQB1, HLA-E, HLTF, HMGB2, HMGB3, HMOX1, HNF1B, HNRNPA2B1, HOXA2, HOXA4, HPDL, HPGD, HRH3, HROB, HS6ST2, HSPA8, HSPA9, HTR1D, HTRA1, ICAM1, IFNA2, IFNGR1, IFT20, IGFBP2, IGFBP5, IKBKE, IL1B, ILF3, ILRUN, INHBA, IQGAP1, IRF7, IRS2, IRX2, ISCU, ISG20, ISOC2, ITGAV, ITPR1, ITSN2, JADE3, JARID2, JOSD1, KCNC1, KCNK1, KIAA1217, KIDINS220, KIF14, KIF18B, KIF3B, KIT, KLF2, KLF4, KLF5, KLHL4, LAMA4, LAMB4, LASP1, LAX1, LBH, LGALS1, LHCGR, LIF, LILRA1, LMNB1, LONRF3, LOX, LPIN1, LRRK1, LYPLAL1, MACF1, MAPK8IP1, MAPT, MASTL, MCM2, MCM3, MCM5, MCM6, MIX23, MKLN1, MOB4, MOGAT1, MS4A4A, MT2A, MT3, MTBP, MTERF1, MVD, MX1, MYBL2, MYH14, MYO5B, MYO5C, NABP1, NAV3, NBR1, NCAPH, NCBP3, NDUFA2, NDUFAB1, NDUFB3, NDUFB5, NDUFS5, NEK2, NFE2L1, NFKBIA, NFKBIZ, NHP2, NHSL3, NID2, NLGN4X, NOL11, NOLC1, NOP56, NOSIP, NPHP1, NPPC, NRARP, NTN3, NUDT17, NUP160, NUP210, NUP214, OGDH, ONECUT1, OPN3, OR1A1, OR4K2, OR7C1, ORC5, OSBP, OSBPL2, OSTF1, OTULIN, P2RX7, PABPC1, PAEP, PAFAH1B3, PALM, PAM, PARD3B, PARD6A, PATZ1, PAX1, PBX2, PCDHGC4, PCSK6, PCYOX1L, PCYT2, PDHA1, PDIA4, PDIA5, PER2, PFN1, PGK1, PHACTR3, PHLDA1, PHYH, PIGS, PIGZ, PIK3CD, PKD1, PKN3, PLA2G15, PLAC8, PLAGL1, PLAU, PLCE1, PLEK, PLEKHA4, PLIN3, PLK2, PLPP1, PLTP, PLVAP, PLXNA3, PM20D1, PMCH, PNRC1, POLDIP3, POLE2, POMC, PPA1, PPP1CB, PPP1R2, PPP2CA, PRAME, PRDM1, PRKAR2B, PRKCD, PRKCE, PRKCQ, PROM2, PRPF31, PSEN2, PSG2, PSMB5, PSMB6, PSMC3, PSMC4, PSMD14, PSME1, PTCD3, PTGER3, PTGS2, PTPN3, PTPRM, PTPRO, PUF60, PYGB, QKI, RAB11FIP4, RABGAP1L, RAC2, RAD51D, RAD54L, RAF1, RANBP2, RAPGEF1, RAPGEF5, RBMS3, RBP1, RCC1, RELN, RFWD3, RGS5, RIOK1, RIOK3, RIPOR1, RIT1, RLN2, RNF14, RNF141, ROR1, RPL17, RPL3, RPS27A, RPS29, RPS3, RRAGA, RTL10, RUNX1, RUVBL1, S100A11, S100A13, SAA4, SACS, SCHIP1, SCML1, SDC2, SDHA, SDS, SEC23A, SEC61G, SELENOP, SERPINB1, SERPINB2, SERPINF1, SERPINI1, SERTAD1, SFRP2, SFTPC, SGCB, SH3BGRL, SH3BP5, SH3TC2, SHCBP1, SHMT1, SIK1, SIRPA, SKIC2, SKP2, SLC19A2, SLC25A40, SLC27A2, SLC30A5, SLC35C1, SLC35G2, SLC37A4, SLC39A2, SLC39A8, SLC40A1, SLC49A3, SLC52A2, SLC5A3, SLC6A8, SLC7A1, SLC8A1, SMARCD3, SMARCE1, SMCO4, SMO, SNRPA, SNRPB, SNRPG, SNTG1, SNX11, SNX19, SOWAHC, SOX13, SPAG16, SPC25, SPCS3, SPG7, SPHK2, SPNS2, SPNS3, SPOCK1, SPRED2, SPRY1, SPSB4, SRP19, SRPK2, SRRD, SRSF1, SRSF9, SSB, SSPN, SSRP1, ST3GAL1, ST3GAL2, ST6GAL1, STAG3, STAT5A, STAT6, STC1, STIP1, STK32C, SUMF2, SUOX, SYCP1, SYNCRIP, TACC3, TAF11, TANK, TCEA1, TCEAL1, TCF19, TCIRG1, TEAD4, TERT, TEX12, TFEB, TGIF2, TINAGL1, TIPRL, TJP2, TKT, TLE1, TLK2, TMBIM1, TMED10, TMEM108, TMEM154, TMEM165, TMEM268, TMEM35A, TMEM79, TMEM87A, TNC, TNFAIP8, TNFSF15, TOP1MT, TPR, TRADD, TRIM24, TRIM33, TRIM68, TRIM9, TRIP13, TRIP6, TRPC6, TSC22D2, TSC22D3, TSEN2, TST, TTI2, TUBA4B, TUBB2A, TUFT1, TUT4, TWIST2, TXNIP, TYROBP, UBA52, UBAC1, UBE2C, UBE2F, UBE2T, UCHL1, UGT2B4, UHMK1, ULK2, UMPS, UPP1, UQCRB, VDR, VEGFD, VGLL4, VILL, VIP, VLDLR, VMP1, VTCN1, WARS1, WDFY3, WDR37, WDR43, WDR86, WEE1, WFS1, WIPI1, WNK4, WSB2, XRCC5, YIPF2, ZBTB22, ZBTB4, ZC3H12A, ZC3H14, ZC3H3, ZNF195, ZNF37A, ZNF503, ZNF554, ZNF672, ZNF787, ZNF83, ZNF84

Column: ADVS-8-2101458-s013.xlsx-S_Table_8_3_GSE21032-Unnamed_137
Caption: Supporting Table 8.3  Click here for additional data file
Genes (655): ABCA1, ABCB8, ABHD4, ACKR3, ACMSD, ACOT11, ACP1, ACTA2, ACTG1, ACTN1, ADAMTS2, ADAP2, ADGRG6, ADORA1, AGPAT3, AJUBA, AKAP8, AKR7A2, ALDH4A1, ALG5, ALOX5AP, AMMECR1L, ANAPC13, ANGPT2, ANXA4, ANXA8L1, APAF1, APC2, APOBEC3G, APOD, APOF, APOOL, AR, ARG2, ARHGAP28, ARHGAP30, ARHGEF3, ARL17A, ARMCX1, ARPC1B, ARPC3, ASNS, ASS1, ATG2A, ATOSB, ATP1B3, ATP5PB, BACH1, BAK1, BAZ1A, BCLAF1, BDKRB1, BHLHE40, BLTP2, BMF, BORA, BRD2, BRD3, BRDT, BRIP1, BTAF1, BTG1, BTG3, BTN3A3, BUB1B, C1QTNF1, CA11, CA12, CA3, CACNA1E, CACNB2, CALB1, CALD1, CALM2, CARD9, CARS1, CASP3, CASP6, CAVIN1, CAVIN2, CBX5, CCDC86, CCDC88A, CCL4, CCNB1, CCND1, CCND2, CCNH, CD14, CD40, CD81, CDC42SE1, CDC6, CDK10, CDKN1A, CDKN1B, CDKN2C, CELSR2, CERS4, CFAP300, CFD, CFH, CHD4, CHI3L1, CHI3L2, CHL1, CLIC1, CLTB, CMBL, CNPPD1, COL2A1, COMT, COPS2, CPEB3, CPEB4, CPSF7, CPT1A, CRYGD, CSAD, CSGALNACT1, CSRP1, CTSL, CXCR3, CYB561A3, CYP2A7, CYP4F11, CYTH2, DAP3, DCAF4L2, DCTN6, DHCR24, DHRS1, DHRS3, DOCK9, DSTN, DTL, DUSP8, DYNLT2, DYNLT2B, ECHS1, EDEM1, EED, EEF1D, EFCC1, EFHC1, EFHD2, EGFL6, ELF3, ELSPBP1, EMILIN3, EMP3, EPN3, ERBB2, ERCC6L, ETS1, EXOSC4, EXT1, FADS3, FAM171A1, FAM174C, FAM181B, FAM43B, FASN, FASTKD1, FBL, FBXO34, FBXO5, FBXW11, FGFR3, FIBIN, FKBP5, FLG, FOXM1, FRAS1, FRG1, FRMD4A, FRMD4B, FSD1L, FURIN, FUS, GABBR1, GABRA1, GADD45G, GAK, GATAD1, GBP1, GCLC, GCLM, GDF15, GDPD1, GFER, GFPT1, GID4, GJB3, GK, GLRB, GNG12, GNG2, GNG7, GNG8, GNRHR, GOLGA2, GP5, GPATCH1, GPX7, GSPT2, GUCY2F, GXYLT2, GYPC, GYS1, H2AC13, H2AX, H3-7, H4C3, HCCS, HDAC4, HDC, HELLS, HEXB, HGH1, HLA-A, HLA-C, HLA-G, HMGB1, HMGB2, HNRNPAB, HOXA5, HP, HRAS, HROB, HS3ST1, HSD11B2, HSD17B11, HSD17B8, HSP90B1, HSPA9, HSPD1, HTR1E, ID1, ID4, IDO1, IFIT3, IFT81, IGFALS, IGFBP2, IGSF3, IL12RB2, IL18BP, IL4R, IL7, ILF3, INHBA, INPP4A, IQSEC2, IRX4, ITGB3BP, ITM2A, ITSN2, JAK1, JCHAIN, JPT1, JUNB, KCNC2, KCNJ16, KCNJ5, KIAA0319, KIF11, KIF13B, KIF23, KIF5C, KIF9, KLF3, KLF6, KLHDC7A, KLHL7, KMT5A, KPNB1, KRIT1, LAMP5, LAT2, LCK, LCORL, LDLRAP1, LGALS9, LIMD2, LIMK1, LINS1, LONRF2, LOX, LOXL1, LPAR1, LPCAT1, LPCAT4, LPIN1, LPIN2, LRRFIP1, LTBP2, LURAP1L, LY96, MAD2L1, MAGED1, MAMDC4, MAP1B, MAP1LC3A, MAP3K14, MAP6, MAPK14, MATK, MATN2, MCM10, MCM7, MED24, MED27, MEGF8, MERTK, METTL14, MFAP1, MKRN1, MLF2, MLH3, MME, MMP13, MOB3C, MORC1, MORF4L2, MOSPD3, MOXD1, MPHOSPH6, MPP1, MRPL33, MRPL51, MRPS22, MRPS27, MS4A2, MSLN, MTERF3, MTHFD1, MTIF2, MTMR7, MXD1, MXRA8, MYB, MYCBP, MYO1A, NAA15, NAB2, NANOS1, NAP1L3, NASP, NCALD, NCAPH, NCF2, NCKAP1L, NDC80, NDE1, NDRG1, NDUFB9, NDUFS1, NDUFS2, NECAB1, NFATC2IP, NFKB2, NFKBIB, NMB, NME4, NOP16, NOTCH2, NPC2, NPR3, NR3C2, NRXN1, NRXN3, NSD1, NSD2, NSG2, NTPCR, NUP43, OAZ1, OR52A5, OR5F1, OR7G3, ORMDL2, PAIP1, PAK6, PALM, PANK3, PARD6B, PARK7, PC, PCDH8, PCDHA10, PCDHGB4, PCK2, PCM1, PDGFRB, PDLIM1, PFN1, PFN2, PGD, PGK1, PGM1, PHACTR2, PHF21A, PICALM, PIGA, PIGH, PIK3R2, PITX1, PKP3, PLAC8, PLAGL1, PLCB3, PLK4, PLXDC2, PLXNA4, PMS1, PNPLA2, POC1A, PODXL, POGLUT3, POLD3, POLE2, PON2, POR, POU5F1, PPARD, PPBP, PPDPF, PPEF2, PPP1R12B, PPP2R1A, PPP2R2C, PPP3CA, PRELID3A, PRELID3B, PRKAB2, PRKCE, PRKCG, PRMT7, PRPF4, PRRX1, PSEN2, PSMA5, PSMB10, PSMB7, PSMC4, PSMC5, PSMD6, PSME2, PTCD3, PTK2B, PTP4A3, PTPRCAP, PTRH2, PUDP, PYGO2, RAB2A, RABAC1, RAP1B, RAPGEF2, RAPGEF6, RARB, RASGRF1, RASGRP2, RB1, RBBP5, RBBP8, RBCK1, RBM5, RBM8A, RDH16, RECQL, REV3L, REXO2, RFNG, RGS13, RHBDD3, RHOH, RIC8B, RNF2, RP2, RPL14, RPL3L, RPS13, RPS27, RPS28, RRAD, RRM2, RRP15, RSKR, RXRG, S100P, SACK1A, SALL4, SAMD12, SAMD9L, SAMSN1, SARDH, SAT1, SAXO6, SCCPDH, SCGB2A2, SCML2, SCN1B, SCN2A, SCYL2, SDC4, SEC13, SEC16A, SEC24B, SEC24D, SENP6, SERBP1, SERGEF, SERPINA1, SERPINA12, SERPINH1, SF1, SFRP2, SFT2D1, SGMS1, SGPL1, SH2D4A, SHC2, SKA3, SKIC3, SLC18A2, SLC19A1, SLC1A5, SLC25A13, SLC26A4, SLC26A6, SLC29A1, SLC30A8, SLC35A1, SLC35D1, SLC35F2, SLC3A2, SLC44A1, SMAGP, SMARCE1, SMC4, SMIM26, SMYD3, SNN, SOAT1, SORD, SORL1, SPARC, SPG21, SRF, SRM, SRPK1, SRRT, SRSF1, SRSF11, SRSF6, ST3GAL5, ST6GALNAC4, STON2, STRN3, STXBP4, SUN1, SUPT5H, TAC1, TAF12, TAOK1, TAP2, TAX1BP1, TBC1D4, TBL1X, TCIRG1, TEAD3, TEAD4, TESC, TFRC, TGFBI, TGIF1, THAP1, THRSP, THSD4, THSD7A, TIPIN, TLCD3A, TLR4, TM4SF1, TMC6, TMCC2, TMED8, TMPRSS2, TNFRSF10B, TNKS, TNNT2, TOMM20, TOPORS, TOX3, TP53BP2, TP53INP2, TP63, TRAFD1, TREM1, TRIM13, TRIM29, TRIM38, TRIM55, TRIOBP, TRIP10, TRO, TRPM8, TSPAN33, TSR2, TUBA1A, TUBA3C, TUBB, TUBG2, TUSC3, TXNDC15, U2AF1, UBA7, UBE2C, UBE2D2, UBE2K, UBE2V2, UBE4B, UBL3, UBLCP1, UBR7, UCHL5, UGT2B7, UQCRC1, UQCRH, USP44, USP9X, UTP18, VANGL1, VEGFB, VLDLR, VPS52, WBP11, WEE1, WSB1, WSCD2, YTHDF2, ZBED1, ZBTB20, ZBTB43, ZFTA, ZG16, ZMYM2, ZNF101, ZNF24, ZNF264, ZNRF3, ZYG11B, ZYX

Column: ADVS-8-2101458-s013.xlsx-S_Table_8_3_GSE21032-Unnamed_138
Caption: Supporting Table 8.3  Click here for additional data file
Genes (653): AASS, ABCA12, ABCD3, ABCG8, ABHD10, ABTB2, ACAT2, ACTG2, ACVR1C, ADAM8, ADH5, ADK, ADO, ADRA2C, AGFG1, AGO2, AGPAT4, AHCYL1, AHRR, ALCAM, ALDH1A3, ALDH6A1, ALDOB, AMOTL2, ANAPC1, ANGPT2, ANKDD1A, ANKRD55, APOA1, APOD, ARF3, ARGLU1, ARID2, ARL4C, ARL6IP1, ARMC6, ATAD2B, ATF5, ATG4D, ATP6AP2, ATP8B1, ATRNL1, ATXN1, ATXN2L, AVP, AVPR1B, B3GNT2, BCL3, BCS1L, BDKRB2, BEST1, BLNK, BNIP3L, BOD1, BTG2, C1S, C2CD4B, CACNA1C, CADM4, CALD1, CALM3, CAMKK1, CAMKK2, CASP3, CASP4, CASP7, CASP8AP2, CASP9, CBX3, CCDC85C, CCL7, CCNC, CCND1, CCNE2, CCR10, CCR7, CCT2, CCT3, CD22, CD53, CD58, CD79B, CD86, CD96, CDCA7, CDH22, CDK17, CDK3, CDK9, CDKN2A, CEMIP, CENPF, CENPK, CFAP46, CHMP2B, CHST1, CIAO2B, CLDN6, CLNS1A, CNN1, CNTN1, COL25A1, COL6A1, COL8A1, COMMD4, COQ2, COTL1, COX16, COX6A1, CPEB4, CREBBP, CRIM1, CRMP1, CSAG2, CSE1L, CSNK2A1, CTDP1, CTDSPL, CTH, CTIF, CTNNA3, CTPS1, CUL4A, CX3CL1, CXCL13, CXCL14, CXCR1, CYBA, CYC1, CYP4F22, CYTIP, DCAF12, DCAF5, DCTN5, DDIT4L, DDX39B, DDX60, DENND1A, DENND6A, DENND6B, DEPDC7, DHFR, DIAPH3, DMBT1, DMGDH, DMRT2, DMXL1, DNAJC27, DNAJC3, DOCK4, DOCK8, DPEP3, DSE, DUSP2, E2F5, EBP, ECI2, EDA, EIF2S2, EIF3B, EIF4A2, EIF4EBP1, EIF4G2, ELAVL1, ELF3, ENO2, EPHB2, ERBB2, ERG, ESR1, ESRRA, EVI2A, EXT2, F12, FA2H, FAM120AOS, FAM177A1, FAM25C, FAM89A, FANCA, FARS2, FASLG, FBXL8, FBXO2, FBXO21, FBXO4, FBXO6, FGF9, FGFRL1, FIBIN, FILIP1L, FKBP4, FKBP5, FLG2, FOSL1, FOXK2, FSTL1, G6PC1, GADD45B, GALNT17, GAMT, GAR1, GATA2, GATM, GBE1, GBP2, GCH1, GCOM1, GCSH, GDF10, GDF15, GDF5, GJE1, GLA, GLG1, GLYATL1, GM2A, GMFG, GNAQ, GNAS, GNG10, GOSR2, GOT1, GPRIN1, GRAMD2B, GREM1, GSK3B, GSTO1, GTF3C2, H2AC25, H2BC12L, H2BC5, H3C13, HACL1, HADHA, HAS3, HDAC9, HERPUD1, HES1, HES7, HJURP, HLA-DMB, HLA-DPB1, HLX, HMBOX1, HMGB2, HNF1B, HOXB3, HOXD9, HRG, HRH1, HSP90B1, HTR1F, HTR7, HTT, HYLS1, ICAM3, IDH1, IDH2, IDH3A, IFI16, IFI30, IFITM1, IFT81, IKBKB, IL1R1, IL1R2, IL1RN, IL27RA, IMPDH2, IQCK, IRAK2, IRF1, ISG20, ITGA6, ITIH2, ITM2A, ITPR3, JAK2, JMJD6, JPT1, KBTBD7, KCMF1, KCNC3, KCNIP1, KCNJ3, KCNS3, KDELR3, KDM4B, KIF11, KIF14, KIF1A, KIF2A, KIF3A, KIF4A, KIR2DS4, KISS1R, KIT, KLF12, KLF13, KLF2, KLHL7, KLK10, KNL1, KRT14, KRT23, KRT8, KRTAP4-4, KYNU, LAX1, LDHB, LGALS3, LGR4, LIN28B, LMO2, LONP2, LOXL2, LRIG1, LTB4R2, LTF, LYSMD2, MAFB, MAMLD1, MAN1A2, MANBA, MAPK8IP1, MAPKAPK2, MBOAT1, MCM10, MCM3, MCM4, MCM5, MCOLN3, MDM2, MEIS1, MEST, METAP2, MFSD2A, MGAT5B, MICAL2, MICU1, MLH1, MPI, MRPS2, MS4A6A, MT1A, MT2A, MTAP, MYCBP2, MYL10, MYO1E, N4BP2, NALF2, NARS2, NAT9, NCALD, NCAM1, NCAPH, NCBP1, NCBP3, NCOA1, NDE1, NDN, NDUFA6, NDUFB4, NEIL3, NEU1, NMB, NOP16, NOS2, NOTCH1, NOX4, NR1H3, NR3C1, NR4A2, NRARP, NSG1, NSMF, NT5C2, NTAQ1, NTS, NUP37, OASL, OAT, OCIAD2, OPCML, OR1D5, OR2G3, OR4F3, OR5AP2, OR5H6, OTUB1, OVOL2, P2RX7, P2RY14, PALM2AKAP2, PAPPA, PARP12, PARP4, PAX4, PCDHGC3, PCLAF, PCNA, PCNP, PCSK6, PDE6G, PDGFC, PDHA1, PDIA6, PDK1, PDLIM5, PFKP, PGBDF, PGF, PGS1, PHKA1, PHKA2, PHTF1, PIMREG, PIP5K1B, PITPNA, PKMYT1, PLAC8, PLAU, PLEKHF2, PLEKHJ1, PLOD2, PLPP6, PLXNB1, PNKD, POLD4, POLE2, POLE3, POLR1G, POLR3K, POM121, POP5, POU3F1, POU4F1, PPM1G, PPP1R3F, PPP3CA, PPP3CB, PPY, PRICKLE3, PRIM1, PRIM2, PRKCA, PRKCG, PRKCI, PRND, PRNP, PRPF38B, PRPF6, PSAT1, PSEN1, PSG9, PSMB8, PSMC5, PSMC6, PSMD12, PSMD6, PSMF1, PSTPIP1, PTPN2, PTPRC, PTPRG, PYCR3, R3HDM4, RAB20, RAC1, RAD54L, RALA, RALGPS1, RANBP6, RASGRF2, RBM8A, REL, RELB, RET, REV3L, RFLNB, RGMA, RMND5A, RNASEH2A, RNF138, RPF2, RPL10A, RPL12, RPL24, RPL36, RPL36A, RPL39, RPL4, RPL5, RPL7, RPL7A, RPS29, RPS4X, RPS7, RRBP1, RRM2, RSF1, RSL1D1, RUSF1, RXRA, SAFB2, SCAPER, SCFD2, SCG5, SCN5A, SCRN1, SDC4, SDHB, SEC63, SEH1L, SELE, SERP1, SERPINB6, SERPINH1, SETD5, SHISAL2B, SIGLEC5, SIK1, SIRPA, SIX1, SKAP2, SLC16A4, SLC1A1, SLC2A6, SLC30A4, SLC31A1, SLC35D2, SLC38A3, SLC39A13, SLC45A4, SLC9A5, SMAD1, SMAD7, SMARCA1, SMC4, SMG1, SMPDL3B, SOD3, SOX4, SP110, SP3, SPATA2L, SPC25, SPDL1, SPIRE2, SPTBN2, SRSF11, STAM2, STK39, STOML1, STXBP1, STXBP2, SUCLG1, SUPV3L1, TACC1, TAF11, TAF13, TAGLN2, TAPBP, TBC1D8, TBL1X, TCEAL4, TCL1A, TEFM, TET2, TFPI, TFPI2, TGFB2, TGFBI, TGIF1, THBS1, TIMM13, TLE2, TLK1, TM4SF1, TMEM106C, TMEM109, TMEM176B, TMEM201, TMEM45A, TMPRSS6, TMUB2, TNC, TOB2, TP53INP2, TPBG, TPR, TRAF5, TRAPPC12, TRIM2, TRIM36, TRIP10, TRIP6, TRPM1, TSC22D3, TSN, TSPAN8, TUBA4A, TUBGCP2, TUFT1, TWF1, TWIST2, TXNRD1, UACA, UBE2C, UBE2E1, UBE2E2, UGT2B10, UHRF1, UMPS, UNG, UQCRC2, UQCRFS1, USP25, USP34, UVSSA, VCAM1, VCX, VKORC1L1, VNN2, WBP1, WDR37, WNT2, WWTR1, XIAP, XPC, YKT6, YTHDF2, YWHAB, YWHAZ, ZBTB43, ZCCHC24, ZMYM3, ZMYND12, ZMYND8, ZNF143, ZNF148, ZNF266, ZNF3, ZNF398, ZNF451, ZNF532, ZNF562, ZNF641, ZNF697, ZNF773, ZW10
